Source: Rummagene, which extracts columns of genes from supplementary tables. Genes are given as human symbols even where the study used another organism, and not in the table's order.

Genes (19): APOA5 CCL2 CSF1 DGAT1 DGAT2 DUSP4 DUSP6 FITM2 FOXP3 GAPDH GCLC GCLM GSR GSTT1 IL1R1 LBP RARA STAM TLR4
Column: oncotarget-08-27820-s007.xlsx-Sheet1-Supplementary_Table_7_Primers_for_qRT-PCR
Caption: than 60°C, and separated by at least one intron of greater than 1000 nucleotides (**Supplementary Table 7**)

Paper: PMC5438611
